Source: Rummagene, which extracts columns of genes from supplementary tables. Genes are given as human symbols even where the study used another organism, and not in the table's order.

Genes (8): ARHGEF10L KIF13A PDE1C RNF220 RUNX1 SHB SYNDIG1L UBE2J2
Column: supp_gr.233049.117_Supplemental_Table_S1.xlsx-HA-dC9Sun_ChIP-seq-Unnamed_1
Caption: Supplemental Material

Paper: PMC6071642
